Gene lists read by software from the paper's tables and supplementary files (Rummagene). Names were converted to human gene symbols, whatever the organism studied; row order is not kept.

Genes (1124): ABCA2 ABCB9 ABI2 ABTB1 ACSL4 ACTA2 ACTB ACTC1 ACVR1 ACVR2A ADAM22 ADAMTS18 ADAMTS8 ADCY3 ADGRB1 ADGRB3 ADGRL2 ADORA2B ADRB1 AFF4 AFG1L AGFG2 AHDC1 AHNAK AICDA AJAP1 AKAP3 AKIRIN2 ALDOA AMOT ANK2 ANK3 ANKIB1 ANKRD13C ANKRD34A ANP32E ANXA7 AP1AR AP1S1 AP2A1 AP2M1 AP3B1 AP3S1 APBB2 APBB3 APH1B APOOL AQP11 ARF4 ARF6 ARFGAP2 ARFGEF1 ARFIP2 ARG1 ARHGAP21 ARHGEF1 ARHGEF17 ARHGEF26 ARHGEF3 ARHGEF4 ARID1A ARID1B ARID4A ARID4B ARL4D ARL6IP1 ARMC1 ARMCX3 ARPC5L ARSJ ARVCF ASCC3 ASF1A ASPN ATAD2 ATG4D ATOSA ATOSB ATP11C ATP1A1 ATP1B1 ATP2A2 ATP2C2 ATP8A2 ATXN10 ATXN7L3 AUP1 AXL B3GNT5 B4GALT3 B4GALT6 BAK1 BAZ2B BBC3 BCLAF3 BDNF BEGAIN BICDL1 BLTP1 BMF BNC2 BORCS6 BRD1 BTG3 BZW1 C2orf42 C2orf69 CA7 CABP1 CACNA1A CACNA1C CACNB2 CAD CALB1 CALB2 CALN1 CALU CAMK1 CAMK2D CAMK2G CAP1 CAPN6 CAPRIN2 CARD10 CARM1 CASC3 CASZ1 CBFA2T3 CC2D1A CCDC178 CCDC24 CCDC28B CCDC82 CCDC89 CCM2 CCM2L CCNC CCNE1 CCNJL CCNL1 CCNT2 CCNYL1 CD69 CDC42 CDCA4 CDH11 CDIN1 CDK17 CDK9 CDR2 CELF2 CEMIP2 CENPV CEP164 CEP83 CFDP1 CHAF1A CHD1 CHD5 CHD9 CHEK1 CHIC2 CHMP4B CHRD CHRDL2 CHRNE CHST1 CHST2 CIC CLASP2 CLCN3 CLCN5 CLDN14 CLPP CLPTM1L CLSTN1 CLVS2 CMAS CMTR2 CNN1 CNOT6 CNTFR CNTN1 COIL COL11A1 COL1A2 COL21A1 COL4A5 COL6A3 COP1 COPS2 COX7A2L CPNE2 CPSF4 CPSF6 CRCT1 CREBL2 CRH CRHBP CRTC2 CSDE1 CSF1R CSMD3 CSNK1G2 CSPG5 CSPP1 CTBP2 CTNNBIP1 CTNND2 CUL2 CUX1 CXCR5 CYP26A1 CYP46A1 CYTH2 CYYR1 DCAF15 DCAF5 DCAF6 DDX1 DDX17 DDX19B DDX42 DDX5 DENND2B DENND4B DENND4C DENND5A DERL2 DGKA DGKZ DHH DHX40 DIAPH1 DIP2A DIP2B DKK3 DLGAP3 DLL1 DLL4 DLX5 DMD DMPK DMTF1 DMXL1 DNAJA2 DNAJC14 DNM1L DNMT1 DNMT3A DOC2A DOCK9 DOK6 DORIP1 DPF1 DPYSL2 DTX3 DUS1L DUSP16 DUSP3 DUSP5 DUSP8 DYNC1LI2 DYNLL2 DYRK1B E2F5 ECPAS EDEM1 EEF2 EGR2 EIF1AX EIF4E3 EIF4EBP3 EIF4G2 ELAPOR2 ELAVL2 ELAVL4 ELF2 ELF4 ELK3 ELN ELOVL1 EMC8 EML5 EOGT EPB41L1 EPB41L2 EPC2 EPHB2 EPHB4 EPN1 EPS15 ERBB3 ESR1 ESRRA ESYT1 ETNK1 EZH2 FAM110B FAM114A1 FAM168B FAM184A FAM219A FAM43A FAM91A1 FBN1 FBXL19 FBXL20 FBXO32 FBXO34 FCGRT FCHO2 FEN1 FERMT2 FEZ2 FGA FGB FGD1 FGD5 FGD6 FGF1 FGF18 FGFR2 FILIP1L FLI1 FLNC FN1 FNDC3A FNDC8 FNTA FOS FOXA1 FOXF2 FOXG1 FOXJ1 FOXN3 FOXO1 FOXO3 FOXP2 FRMD6 FRS2 FSTL5 FUZ FXR2 FYN FZD8 G0S2 GAB1 GABPB1 GABRB1 GADD45A GALNT1 GALNT18 GALNT7 GAPVD1 GARIN1B GATA2 GBF1 GBX2 GCLC GDAP2 GDF5 GDI2 GFI1 GGNBP2 GGT7 GHITM GIGYF2 GNAI2 GNB2 GNG10 GNG3 GNG5 GNPTAB GPATCH2L GPATCH8 GPBP1 GPC2 GPCPD1 GPHN GPR137 GPR137C GPRC5B GRAMD1B GRAMD2B GRIA1 GRID1 GRIK3 GRIN2D GRM3 GRM4 GRM5 GTF2A2 GTSF1 H3-3A HACE1 HAND1 HAS2 HBP1 HCN2 HCN4 HDGF HDGFL3 HECTD2 HELZ HERC2 HERC4 HERPUD2 HEXIM1 HHIP HIF1A HIPK3 HIVEP1 HIVEP2 HMG20A HMGA1 HNF1B HNRNPC HOOK2 HOOK3 HOXA9 HOXB3 HOXB6 HOXB8 HOXC11 HOXC4 HOXD1 HOXD10 HS2ST1 HS3ST2 HS6ST3 HSPA4L HSPB8 HTR4 HTRA3 IBTK ID3 IGDCC3 IGF2BP2 IGF2R IGSF1 IKZF2 IL10 IL13 IL1RAPL2 IMPDH1 INCENP ING3 INHBA INPP5E INSM1 INTS6 INTS6L INTS8 IPPK IREB2 IRS1 ISM1 ITGA5 ITGB8 ITSN1 ITSN2 JAG2 JAKMIP2 JDP2 JMJD1C JPH2 JUND KAT2B KAT7 KCNC4 KCNH5 KCNH7 KCNJ12 KCNJ8 KCNMA1 KCTD1 KCTD3 KDM2A KDM2B KDM3B KDM5B KDM6B KDM7A KIDINS220 KIF11 KIF21A KIF23 KLF2 KLHDC8B KLHL20 KLHL5 KLHL7 KLK15 KMT2E KMT5B KMT5C KPNA1 KPNA3 KPNB1 KRT83 KSR1 KTN1 KYNU LAMTOR3 LAPTM4A LBR LEF1 LELP1 LFNG LHX2 LHX4 LMBR1L LMO4 LMO7 LMTK1 LPAR6 LPCAT1 LRCH2 LRCH4 LRFN2 LRIG2 LRIG3 LRP1 LRP2 LRP6 LRP8 LRRC7 LSM11 LYPLA2 LYSMD1 LZTS2 LZTS3 M6PR MACIR MAK MAN1B1 MAN2A1 MAP2K4 MAP3K11 MAP3K12 MAP3K2 MAP3K4 MAP3K5 MAP4K3 MAP7D1 MAPK8IP3 MAPK9 MAPRE1 MARCHF4 MARCKSL1 MARF1 MATR3 MAX MBD2 MBNL1 MBNL2 MECOM MEGF11 MEIS1 MEIS2 MEIS3 MEOX2 MEPCE MEST MET METAP1 METAP2 METRNL MGA MGAT4A MIA3 MICAL1 MID1IP1 MID2 MIER1 MINDY3 MINK1 MKRN3 MLIP MNT MNX1 MORF4L1 MORF4L2 MPP1 MPPED2 MRC2 MRGBP MSI1 MSL2 MSN MTHFD2 MTMR3 MTOR MTUS1 MYBL2 MYCN MYH10 MYH2 MYH4 MYH9 MYL12B MYLK MYO10 MYO19 MYO1B MYRF MYRIP MYT1 N4BP1 NAGS NBEA NBR1 NCK1 NCOA6 NCOR2 NDEL1 NDP NECAB3 NEDD9 NEFM NELL2 NEO1 NETO1 NEURL4 NF1 NFATC3 NFE2L1 NFIA NFIB NGF NHLH2 NIPA2 NKAIN2 NKAPD1 NKD1 NKX2-2 NME6 NNAT NOS1AP NOTCH1 NOVA1 NPAS3 NPM1 NPTN NR2F6 NR3C1 NREP NRIP3 NRK NRSN1 NSMAF NSMF NTF3 NTN4 NTS NUAK1 NUAK2 NUMBL OAF OAZ3 OBI1 ODC1 OGT OLFM1 OLFM3 OMG ONECUT1 ONECUT2 ORC2 OSBPL9 OTUD4 OTX1 OTX2 OXSR1 PAIP1 PAIP2 PAK5 PALD1 PAM PAN3 PAQR9 PARP8 PAX6 PBX1 PBX3 PCBP2 PCDH10 PCDH18 PCLAF PCMT1 PCNX1 PCOLCE2 PDE3A PDE3B PDE4A PDE4D PDE7A PDE8A PDGFA PDGFC PDHX PDPK1 PDSS1 PDZD4 PEAK1 PFKFB3 PFKP PHACTR1 PHC2 PHF1 PHF21A PHF3 PHF8 PHIP PHOSPHO1 PHRF1 PI4KB PIK3R1 PIK3R2 PITPNC1 PITPNM2 PKDCC PLAGL1 PLCB4 PLCH1 PLD3 PLEKHG3 PLEKHG6 PLP2 PLPP1 PLS3 PLXND1 PNOC PNPLA6 PNRC1 POGZ POLR3D POLR3F POU3F1 POU3F2 POU4F1 PPARGC1B PPIL4 PPM1A PPP1CB PPP1R12C PPP1R14C PPP1R26 PPP2CB PPP2R2A PPP2R5E PPP4R1 PPP4R4 PPP6R3 PRKAR2A PRM2 PRPF19 PRR7 PSD PSIP1 PSMD7 PTER PTP4A1 PTP4A2 PTPDC1 PTPN4 PTPRU PUM2 QKI QRICH1 RAB14 RAB23 RAB34 RAB40C RABEP1 RAD23B RANBP2 RANBP3 RANBP9 RASA1 RASD1 RASGEF1A RASGEF1B RBBP4 RBBP6 RBM24 RBM25 RBM47 RBM4B RBM6 RBMS3 RBPMS2 RCN2 RCVRN RECK REV1 REV3L RFX3 RGS2 RGS20 RGS3 RGS6 RGS7BP RHBDL1 RHEBL1 RHPN2 RLF RND3 RNF123 RNF13 RNF20 RNF214 RNF217 RNF44 RO60 RPA1 RPGRIP1L RPS6KA4 RRAD RRAS RRBP1 RSBN1 RSF1 RSPO3 RTKN RUBCNL RUFY3 RXRG SACS SATL1 SCAF11 SCAPER SCN1A SCN2A SCN8A SCUBE2 SDC2 SDCBP SEC23A SEC61A2 SECISBP2L SEMA3A SEMA4C SEMA4D SEMA6D SERBP1 SERTAD3 SESN1 SESN3 SESTD1 SEZ6L SF3B4 SGK1 SGMS2 SH2D2A SH3D19 SH3GL2 SH3KBP1 SHMT1 SIAH1 SIDT2 SIK3 SIRAL1 SIRT1 SIX3 SKI SLC12A4 SLC12A5 SLC12A9 SLC16A2 SLC16A6 SLC22A17 SLC25A12 SLC25A4 SLC26A3 SLC26A6 SLC35D2 SLC35F3 SLC38A2 SLC39A1 SLC39A10 SLC39A9 SLC43A1 SLC49A4 SLC5A11 SLC9A1 SLC9A6 SLCO3A1 SLF2 SLITRK3 SLX4 SMAD1 SMAD2 SMAD6 SMAD7 SMARCA1 SMARCA5 SMARCAD1 SMARCE1 SMG8 SMNDC1 SNAI1 SNCB SNCG SNIP1 SNRNP40 SNX2 SNX3 SNX5 SOCS1 SOCS2 SON SORCS1 SORCS3 SOWAHA SOX2 SOX21 SOX5 SP3 SPEN SPHK2 SPINDOC SPOCD1 SPOCK1 SPRY2 SPRYD3 SPSB1 SPTB SPTBN2 SPTBN4 SRPRA SRRM1 SRRM3 SRSF1 SRSF11 SSRP1 ST18 ST3GAL5 ST6GALNAC3 ST8SIA3 STAG2 STAM2 STARD13 STIM1 STIM2 STK33 STK38L STMN1 STRADB STX1A STX1B STXBP3 SULF1 SUPT6H SUZ12 SYBU SYT3 TAC1 TACC2 TAF15 TAF4B TAF5 TAGLN TAGLN2 TAOK2 TAPT1 TARBP2 TASP1 TBC1D1 TBC1D15 TBK1 TBKBP1 TBPL1 TBX21 TCERG1 TCF15 TCF21 TCF4 TENT2 TENT4B TET3 TEX261 TFAP4 TGIF1 TIA1 TJP1 TLCD3B TLE4 TLK1 TLNRD1 TMED5 TMED9 TMEM108 TMEM145 TMEM184C TMEM198 TMEM237 TMEM248 TMEM65 TMEM74B TMEM86A TMSB4X TMUB1 TMUB2 TNFRSF11B TNKS2 TNRC6A TOB1 TOGARAM1 TOP1 TP53INP1 TPM1 TPM3 TRA2B TRAF4 TRAPPC8 TRIM32 TRIM63 TRIM67 TRIM71 TRIOBP TRIP12 TRMT13 TRPC3 TRPM7 TSEN54 TSG101 TSHZ3 TSLIG3A TSPAN33 TSPAN5 TSPYL2 TSPYL5 TTBK2 TTC7B TUSC2 TWF1 TXNL1 UBE2F UBN2 UBR3 UCK2 UCP3 UNC119 UNKL UPF2 URI1 USP28 USP31 USP42 USP44 USP47 USP53 USP6NL USP9X UTY UXS1 VAMP3 VCP VDAC2 VEGFC VGLL4 VIP VLDLR VPS26A VPS37D VPS54 WAC WAPL WASHC4 WDFY3 WDR47 WDR62 WEE1 WNT1 WNT3A WSB2 WWP1 XKR6 XKR7 XPR1 YLPM1 YTHDC1 YWHAH YWHAQ ZBTB18 ZBTB20 ZBTB35 ZBTB38 ZC3H7A ZCCHC17 ZDHHC1 ZDHHC18 ZDHHC5 ZDHHC6 ZDHHC9 ZEB2 ZFAND3 ZFP36L1 ZFP91 ZFR ZFYVE9 ZIC4 ZIC5 ZMPSTE24 ZMYM2 ZNF148 ZNF280B ZNF281 ZNF292 ZNF3 ZNF367 ZNF385A ZNF410 ZNF513 ZNF521 ZNF579 ZNF608 ZNF638 ZNF644 ZNF839 ZNFX1 ZNRF1
Column: supp_gkt525_nar-03340-met-g-2012-File001.txt--Target_Gene_Symbol
Caption: Supplementary Data

Genes (960): ABCA2 ABCB9 ABI2 ABTB1 ACSL4 ACSL6 ACTA2 ACTB ACTC1 ACVR1 ACVR2A ADAM22 ADAMTS18 ADAMTS8 ADCY3 ADGRB1 ADGRL2 ADORA2B ADRB1 AFF4 AFG1L AGFG2 AHDC1 AHNAK AKAP3 AKIRIN2 ALDOA AMOT ANK2 ANK3 ANKIB1 ANKRD13C ANKRD34A ANXA7 AP1AR AP1S1 AP2M1 AP3B1 APBB2 APBB3 APH1B APOOL ARF6 ARFGAP2 ARFGEF1 ARG1 ARHGAP21 ARHGEF1 ARHGEF17 ARHGEF26 ARHGEF4 ARID1B ARID4A ARID4B ARL4D ARL6IP1 ARPC5L ARPP21 ARSJ ARVCF ASCC3 ASF1A ASIC1 ATG4D ATOSB ATP11C ATP1A1 ATP2A2 ATP2C2 ATP8A2 ATXN10 AXL B3GNT5 B4GALT3 BAK1 BAZ2B BBC3 BCLAF3 BDNF BEGAIN BICDL1 BLTP1 BMF BORCS6 BZW1 C2orf42 C2orf69 CA7 CABP1 CACNA1A CACNA1C CACNB2 CAD CADM4 CALB1 CALB2 CALN1 CALU CAMK1 CAMK2D CAMK2G CARD10 CARM1 CASC3 CASZ1 CBFA2T3 CC2D1A CCDC178 CCDC24 CCDC28B CCDC82 CCDC89 CCM2 CCM2L CCNC CCNE1 CCNJL CCNL1 CCNT2 CDC42 CDCA4 CDH11 CDIN1 CDK17 CDK9 CELF2 CEMIP2 CENPV CEP164 CEP83 CFDP1 CHD1 CHD5 CHD9 CHIC2 CHRD CHRDL2 CHRNE CHST1 CHST2 CIC CLASP2 CLCN3 CLDN14 CLPP CLPTM1L CLVS2 CMAS CMTR2 CNOT6 CNTFR CNTN1 COIL COL11A1 COL1A2 COP1 COPS2 CPOX CPSF4 CRCT1 CREBBP CRH CRHBP CRTC2 CSDE1 CSMD3 CSPG5 CSPP1 CTBP2 CTNND2 CUL2 CXCR5 CYP26A1 CYP46A1 CYTH2 CYYR1 DAZAP1 DCAF15 DCAF5 DCAF6 DDX1 DDX17 DDX42 DDX5 DENND2B DENND4B DENND4C DENND5A DGKA DGKZ DHH DHX15 DHX40 DIAPH1 DIP2B DKK3 DLGAP3 DLL1 DLL4 DLX5 DMD DMPK DMXL1 DNAJC14 DNM1L DNMT1 DNMT3A DOC2A DOCK10 DOCK9 DOK6 DPF1 DPYSL2 DTX3 DUS1L DUSP16 DUSP3 DUSP5 DUSP8 DYNC1LI2 DYRK1B DYRK4 E2F5 ECPAS EDEM1 EEF1A1 EEF2 EGR2 EIF1AX EIF4E3 EIF4EBP3 EIF4ENIF1 EIF4G2 ELAVL4 ELF2 ELF4 ELN EMC8 EML5 EOGT EPB41L1 EPB41L2 EPC2 EPHB2 EPHB4 EPN1 EPS15 ERBB3 ESR1 ESRRA ESYT1 ETNK1 EZH2 FAM114A1 FAM168B FAM184A FAM219A FAM43A FAM81A FAM91A1 FBN1 FBXL19 FBXO32 FBXO34 FCGRT FCHO2 FEN1 FERMT2 FGA FGB FGD1 FGD5 FGD6 FGF18 FLI1 FLNC FNDC3A FNDC8 FNTA FOS FOXA1 FOXF2 FOXJ3 FOXN3 FOXP1 FRMD6 FRS2 FSTL5 FUZ FYN FZD8 G0S2 GAB1 GABPB1 GABRB1 GADD45A GALNT1 GALNT7 GAPVD1 GAREM1 GARIN1B GBF1 GBX2 GCLC GDAP2 GDF5 GDI2 GFI1 GGNBP2 GGT7 GHITM GID4 GIGYF2 GNAI2 GNB2 GNG10 GNG3 GNG5 GNPTAB GPATCH2L GPATCH8 GPBP1 GPC2 GPCPD1 GPHN GPR137 GPR137C GPRC5B GRAMD1B GRAMD2B GRID1 GRIN2D GRM3 GRM4 GRM5 GTF2A2 GXYLT1 H3-3A HACE1 HAND1 HAS2 HBP1 HCN2 HCN4 HDGF HDGFL3 HECTD2 HELZ HERC4 HEXIM1 HHIP HIVEP2 HMGA1 HNF1B HNRNPC HOOK2 HOOK3 HOXA9 HOXB3 HOXB6 HOXB8 HOXC11 HOXC4 HOXD10 HS2ST1 HS6ST3 HSPA4L HSPB8 HSPD1 HTR4 HTRA3 IBTK ID3 IGDCC3 IGF2BP2 IGF2R IKZF2 IL10 IL1RAPL2 IMPDH1 INCENP INHBA INSM1 INTS6 INTS6L INTS8 IPPK IREB2 IRS1 ISM1 ITGA5 ITGB8 ITSN1 ITSN2 JAG2 JAKMIP2 JMJD1C JPH2 JUND KAT2B KCNC4 KCNH5 KCNJ12 KCNJ8 KCNMA1 KCTD1 KCTD3 KDM2A KDM2B KDM3B KDM7A KIDINS220 KIF11 KIF21A KLF2 KLHDC8B KLHL20 KLHL5 KLHL7 KLK15 KMT2E KMT5B KMT5C KPNA1 KPNB1 KRT83 KSR1 KTN1 LAD1 LAMTOR3 LAPTM4A LBR LFNG LHX2 LHX4 LMBR1L LMO4 LPAR6 LPCAT1 LRCH2 LRCH4 LRFN2 LRIG2 LRIG3 LRP1 LRP2 LRP8 LYPLA2 LZTS2 LZTS3 M6PR MACIR MAF1 MAK MAN1B1 MAN2A1 MAP2K1 MAP3K11 MAP3K12 MAP3K2 MAP3K4 MAP4K3 MAP7D1 MAPK8IP3 MAPK9 MAPRE1 MARCHF3 MARCHF4 MARCKSL1 MARF1 MATR3 MAX MBNL2 MECOM MEGF11 MEIS1 MEIS2 MEIS3 MEMO1 MEOX2 MEPCE MET METAP1 METAP2 METRNL MGA MGAT4A MIA3 MICAL1 MID2 MIER1 MINDY3 MINK1 MIOS MIX23 MKRN3 MLIP MNX1 MORF4L1 MORF4L2 MPP1 MRC2 MRGBP MSI1 MSL2 MSN MTHFD2 MTMR3 MTUS1 MYBL2 MYCN MYH2 MYH4 MYH9 MYL12B MYLK MYO19 MYRF MYRIP MYT1 N4BP1 NAGS NBEA NBR1 NCK1 NCOA6 NCOR2 NDEL1 NDP NECAB3 NEDD9 NEO1 NETO1 NEURL4 NF1 NFATC3 NFE2L1 NFIA NFIB NGF NHLH2 NIPA2 NKAIN2 NKD1 NKX2-2 NLGN2 NME6 NOS1AP NPAS3 NPM1 NPTN NR2F6 NR3C1 NREP NRIP3 NRK NRSN1 NSMAF NUAK1 NUAK2 NUMBL OAF OBI1 ODC1 OGT OLFM1 OLFM3 OMG ONECUT1 ONECUT2 OSBPL9 OTUD4 OTX1 OTX2 OXSR1 PAIP1 PAIP2 PAK5 PALD1 PAM PAN3 PAQR9 PARP8 PAWR PAX6 PBX1 PBX3 PCBP2 PCDH10 PCDH18 PCLAF PCMT1 PCNX1 PCOLCE2 PDE3A PDE4A PDE4D PDE8A PDGFA PDGFC PDPK1 PDSS1 PDZD4 PEAK1 PFKFB3 PFKP PHACTR1 PHF21A PHF3 PHIP PHOSPHO1 PHRF1 PI4KB PIK3CA PIK3R1 PIK3R2 PITPNC1 PITPNM2 PKDCC PLAGL1 PLCB4 PLEKHG3 PLEKHG6 PLP2 PLPP1 PLS3 PLXND1 PNRC1 POLR3F POU3F1 POU3F2 POU4F1 PPARGC1B PPIL4 PPM1A PPP1CB PPP1R12C PPP1R26 PPP2CB PPP2R2A PPP4R1 PPP6R3 PRKAR2A PRM2 PROX1 PRR7 PSMD7 PTER PTP4A1 PTP4A2 PTPDC1 PTPN4 PTPRD PTPRU PUM2 PURG QKI QRICH1 RAB14 RAB34 RAB40C RABEP1 RAD23B RAN RANBP2 RANBP3 RANBP9 RASA1 RASD1 RASGEF1A RASGEF1B RBBP4 RBBP6 RBM24 RBM25 RBM47 RBM4B RBMS3 RBPMS2 RCN2 RCVRN RECK REV1 REV3L RFX3 RGS2 RGS20 RGS3 RGS6 RGS7BP RHBDL1 RHEBL1 RHPN2 RIMKLB RLF RND3 RNF13 RNF20 RNF214 RNF217 RNF44 RO60 ROCK2 RPA1 RPGRIP1L RRAD RRAS RSBN1 RSF1 RSPO3 RTKN RUBCNL RUFY3 RXRG S1PR1 SACS SATL1 SCAF11 SCAPER SCUBE2 SDC2 SEC23A SEC61A2 SECISBP2L SEMA3A SEMA4C SEMA4D SEMA6D SEPTIN7 SERTAD3 SESN1 SESN3 SESTD1 SEZ6L SF3B4 SGK1 SH3GL2 SH3KBP1 SHMT1 SIAH1 SIK3 SIRAL1 SIRT1 SIX3 SLC12A4 SLC12A5 SLC12A9 SLC16A2 SLC16A6 SLC22A17 SLC25A12 SLC25A4 SLC26A3 SLC26A6 SLC35F3 SLC38A2 SLC39A10 SLC39A9 SLC49A4 SLC5A11 SLC9A1 SLC9A6 SLCO3A1 SLF2 SLITRK3 SMAD1 SMAD2 SMAD6 SMAD7 SMARCA1 SMARCA5 SMARCAD1 SMARCE1 SMNDC1 SNAI1 SNCG SNRNP40 SNX2 SNX3 SNX5 SOCS2 SON SORCS1 SORCS3 SOWAHA SOX21 SP3 SPHK2 SPINDOC SPOCD1 SPOCK1 SPRY2 SPRYD3 SPSB1 SPTB SPTBN2 SPTBN4 SRPRA SRRM1 SRRM3 SRSF1 SRSF11 SRSF3 ST18 ST3GAL5 ST6GALNAC3 ST8SIA3 STAG2 STAM2 STARD13 STIM2 STK33 STK38L STMN1 STRADB STX1A STX1B STXBP3 SULF1 SUPT6H SUZ12 SYBU SYT3 TAC1 TACC2 TAF15 TAF5 TAGLN TAGLN2 TARBP2 TARDBP TASP1 TBC1D1 TBC1D15 TBK1 TBKBP1 TBPL1 TBX21 TCERG1 TCF15 TCF21 TCF4 TENT2 TENT4B TET3 TEX261 TFAP4 THBS4 TIA1 TJP1 TLCD3B TLK1 TMED5 TMEM108 TMEM145 TMEM184C TMEM198 TMEM237 TMEM248 TMEM65 TMEM74B TMEM86A TMSB4X TMUB1 TMUB2 TNFAIP3 TNKS2 TNRC6A TOB1 TOGARAM1 TP53INP1 TPM1 TPM3 TRAF4 TRAPPC8 TRIM63 TRIM67 TRIM71 TRIOBP TRIP12 TRMT13 TRPM7 TSEN54 TSG101 TSHZ3 TSLIG3A TSPAN33 TSPYL2 TSPYL5 TTBK2 TTC14 TUSC2 TWF1 TXNL1 UBE2F UBR3 UCK2 UNC119 UNKL UPF2 URI1 USP31 USP44 USP47 USP6NL USP9X UTY UXS1 VCP VGLL4 VIP VPS26A VPS37D WAC WAPL WASHC4 WDFY3 WDR47 WDR62 WNT3A WSB2 WWP1 XKR7 XPR1 YARS1 YLPM1 YTHDC1 YWHAH YWHAQ ZBTB18 ZBTB20 ZBTB38 ZC3H7A ZCCHC17 ZDHHC1 ZDHHC18 ZDHHC5 ZDHHC6 ZDHHC9 ZEB2 ZFP36L1 ZFP91 ZFR ZIC4 ZIC5 ZMPSTE24 ZMYM2 ZNF148 ZNF281 ZNF292 ZNF3 ZNF367 ZNF385A ZNF410 ZNF513 ZNF579 ZNF638 ZNF644 ZNF839 ZNRF1
Column: supp_gkt525_nar-03340-met-g-2012-File003.txt--Target_Gene_Symbol
Caption: Supplementary Data

Paper: PMC3753644
